Gene lists read by software from the paper's tables and supplementary files (Rummagene). Names were converted to human gene symbols, whatever the organism studied; row order is not kept.

Genes (776): ABCA1, ABCA12, ABCA5, ABCD2, ACAP2, ACSL3, ACSL4, ADAM10, ADAM9, ADGRG6, AHCTF1, AHI1, AKAP11, AKAP12, AKAP9, ALCAM, ALKBH8, ALMS1, ALOX12, ALX3, AMN, AMZ1, ANKRD1, ANKRD10, ANKRD12, ANKRD18A, ANKRD26, ANKRD28, ANKRD36, ANKRD50, ANKRD53, ANLN, ANO5, APC, APPL1, ARFGEF1, ARHGAP11A, ARHGAP12, ARHGAP18, ARHGAP21, ARHGAP29, ARHGAP5, ARID4A, ARID4B, ARL13B, ARL5B, ARL6, ARRDC3, ASMTL, ASPH, ASPM, ATAD2, ATAD5, ATM, ATP11B, ATP11C, ATP13A3, ATP2B1, ATP2C2, ATP6V1C2, ATR, ATRX, B3GNT5, BACH1, BATF, BATF2, BAZ1A, BBX, BCAT1, BCLAF1, BDP1, BEST1, BIRC3, BIRC6, BLTP1, BLZF1, BNIP3L, BOD1L1, BRCA1, BRCA2, BRCC3, BRIP1, BRWD1, BRWD3, BTAF1, C1QTNF3, C2CD5, C4A, CA9, CAMSAP2, CAND1, CARD14, CASKIN1, CASP8AP2, CBS, CCDC14, CCDC15, CCDC186, CCDC82, CCDC88A, CCL1, CCL4, CCL4L2, CCNE2, CCNI2, CD200, CD2AP, CD300A, CD3D, CD40LG, CDC42BPA, CDC5L, CDK17, CDKL5, CEBPZ, CEMP1, CENPE, CENPF, CENPQ, CEP112, CEP120, CEP152, CEP170, CEP290, CEP295, CEP350, CEP83, CFAP126, CFAP157, CFAP69, CFAP73, CFAP92, CHD1, CHD9, CHIC1, CHORDC1, CHRNB2, CIMIP2A, CIP2A, CKAP2, CKAP2L, CKAP5, CLDN12, CLEC2D, CLIP1, CLOCK, CLTC, CMPK2, CMTR2, CNTD1, COPB1, CORO1A, CPED1, CPLANE1, CREB5, CREBRF, CRHBP, CRYBG3, CSE1L, CSF2, CSF2RA, CSF3, CSPP1, CUL4B, CUL5, CWF19L2, CX3CL1, CXCL1, CXCL6, CXCL8, CXCR5, DDX21, DDX46, DDX60, DDX60L, DEK, DENND4C, DEPDC1, DEPDC7, DHRSX, DHX29, DIAPH2, DICER1, DIO2, DIS3, DLEC1, DLG1, DLGAP5, DMC1, DMTF1, DMXL2, DNAJB14, DNAJC10, DNAJC13, DNM1L, DOCK11, DOCK4, DOCK9, DOK5, DSC3, DSP, DST, DYNC2H1, DZIP3, ECT2, EDEM3, EEA1, EEIG2, EFL1, EGR2, EGR3, EIF2AK2, EIF3A, EIF5B, ELK4, EML6, EPGN, EPRS1, ERBIN, ERCC6, ERCC6L2, ERO1A, ESCO1, ESF1, ETAA1, EXOC5, FAM111B, FAM131B, FAM13A, FAM171B, FAM184A, FAM184B, FAM20A, FAR1, FASLG, FAT1, FCHO2, FER, FES, FGF2, FGF5, FIGNL1, FKTN, FMN1, FMNL2, FMR1, FNDC3A, FNIP1, FRMD7, FRYL, G2E3, GADD45G, GAGE12F, GAGE12J, GCC2, GIN1, GJB2, GOLGA4, GOLGB1, GPBP1, GPR155, GPR180, GRIP2, GXYLT1, GZMB, HAUS6, HAVCR2, HCRTR1, HECTD1, HELLS, HERC4, HERC5, HERC6, HIF1A, HIVEP3, HLA-G, HLTF, HMMR, HOOK1, HRH2, HSP90AA1, HSP90B1, HSPA13, HSPA4L, HSPH1, HYCC1, IBTK, ICAM4, ICE1, IFI16, IFI27, IFI44, IFI44L, IFI6, IFIH1, IFIT1, IFIT3, IFIT5, IGFLR1, IGIP, IL13, IL1A, IL1B, IL1RAPL1, IL22, IL2RA, IL2RB, IL3, IL32, IL6ST, IL9R, INSYN2B, INTS2, IPO7, IQGAP1, IRF1, IRF4, IRF7, ITGA1, ITGA2, ITGA6, ITGAV, ITGB1, ITGBL1, ITPKC, ITPR2, ITPRID2, ITSN2, JMJD1C, JMY, JRKL, KBTBD7, KCNAB1, KCNG2, KIF11, KIF14, KIF15, KIF18A, KIF20B, KIF21A, KIF5B, KIR3DL2, KLC3, KLF12, KNL1, KNTC1, KPNA5, KRAS, KRR1, KTN1, LACC1, LAMA4, LAPTM5, LARP4, LCA5, LCP2, LDLRAD2, LENG9, LIFR, LIG4, LMAN1, LNPEP, LOC101929937, LOC112268119, LRP6, LRPPRC, LRRC34, LRRC58, LRRCC1, LSMEM2, LTA, LTB, LTN1, LUC7L3, MAF, MAL, MAML2, MAN1A2, MAN2A1, MANEA, MAP4K3, MAP4K5, MAP9, MAPK6, MARCHF7, MATR3, MBNL1, MCMDC2, MED13, MGAT4A, MIB1, MIGA1, MINDY2, MIS18BP1, MKI67, MKLN1, MME, MMS22L, MOB1B, MORC3, MPDZ, MT-ATP8, MT-ND6, MTREX, MTX3, MX1, MX2, MYCBP2, MYEF2, MYH15, MYO1B, MYO5A, MYO9A, MYSM1, N4BP2, NAA15, NAMPT, NBEA, NBN, NCKAP1, NECAB2, NECTIN3, NEDD1, NEDD4, NEMF, NETO1, NF1, NFKBID, NFKBIZ, NIN, NIPAL1, NIPBL, NKG7, NKTR, NLRP6, NOL8, NPAT, NR5A2, NRIP1, NT5E, NTRK1, NUAK2, NUCB2, NUF2, NUP107, OAS1, OAS2, OAS3, OASL, ODAD3, ODF2L, ONECUT2, OPA1, OR2I1, OSBPL8, OSM, OXR1, PANK3, PARP14, PAXBP1, PCLO, PCM1, PCMTD1, PCNX4, PDCD1, PDE5A, PDE8B, PDS5A, PDS5B, PDZD9, PGAP1, PGM2L1, PGM3, PHF20L1, PHF3, PHIP, PI3, PIBF1, PIK3C2A, PIK3CA, PIK3R1, PIKFYVE, PIP5K1B, PJA2, PKN2, PLAG1, PLCB1, PLCB4, PLEKHH2, PLOD2, PLPPR3, PLS3, PLSCR1, PNISR, PNN, PNPT1, POLK, POLQ, POU2AF1, PPIG, PPIP5K2, PPM1K, PPP1R12A, PPP1R16B, PRKD3, PRP4K, PRPF40A, PRR33, PSD3, PSG2, PTAR1, PTGIS, PTPN11, PTPN12, PTPN4, PTPN6, PTPN7, PUS7L, QSER1, RAB27B, RAD21, RAD50, RAI14, RALGAPA1, RALGPS2, RANBP2, RANBP6, RASA1, RASAL3, RASSF5, RASSF8, RB1CC1, RBAK, RBBP8, RBM11, RBM25, RBM41, RDX, RECQL, RELN, RESF1, REV3L, RFC1, RHCE, RICTOR, RIF1, RIGI, RLF, RLIM, RND3, RNF6, RO60, ROCK1, ROCK2, RORA, RORC, RPAP3, RPS6KA3, RPS6KA6, RPS6KB1, RRM2B, RSAD2, RSF1, SACS, SAMD11, SAMD9, SAMD9L, SCAF11, SCAMP1, SCYL2, SEC62, SECISBP2L, SECTM1, SEL1L, SEMA3C, SEMA3D, SENP6, SEPTIN7, SERPINB2, SETX, SF3B1, SGO2, SGPP2, SH2D2A, SHBG, SHISA8, SIRPB1, SKIC3, SKIL, SLA, SLAMF1, SLAMF8, SLC16A6, SLC16A7, SLC25A36, SLC26A2, SLC38A1, SLC39A10, SLC40A1, SLC4A7, SLC5A10, SLC5A2, SLC5A3, SLFN5, SLFNL1, SLK, SLTM, SMARCA1, SMARCA5, SMARCAD1, SMC2, SMC3, SMC4, SMC5, SMC6, SMCHD1, SMIM11, SMIM35, SNAPC1, SNX13, SNX22, SNX32, SOCS1, SOCS5, SP9, SPATA1, SPATA21, SPEF2, SREK1, SRSF11, SSB, STAG1, STAG2, STARD4, STC1, STEAP2, STOX1, STRN, STT3B, SUCO, SUZ12, SYT9, TAF1D, TAOK1, TAP1, TASOR, TASOR2, TBC1D15, TBC1D23, TBC1D32, TBC1D3I, TBC1D8B, TBX21, TEAD1, TEKTIP1, TET2, TFPI, TFR2, TGFB2, THOC2, THUMPD1, TMEM123, TMEM273, TMEM71, TMF1, TMTC3, TMX3, TNF, TNFAIP6, TNFRSF18, TNFRSF4, TNFRSF9, TNFSF14, TNK1, TNPO1, TOP2A, TOP2B, TOPBP1, TPP2, TPR, TRAF1, TRAPPC8, TRIM22, TRIM23, TRIM33, TRIP11, TRIP12, TRPM7, TTC3, TTC39B, TTK, TVP23A, TWF1, U2SURP, UACA, UBA6, UBD, UBR5, UBXN4, UFL1, UPF2, USO1, USP1, USP15, USP25, USP34, USP47, USP53, USP9X, UTP20, UTRN, UTS2, VGLL3, VPS13A, VPS13B, VPS13C, VPS50, WARS1, WASHC4, WDHD1, WFDC5, WRN, XAF1, XCL1, XCL2, XPO1, XRN1, YES1, YOD1, ZACN, ZBED2, ZBED6, ZBTB11, ZBTB16, ZBTB20, ZBTB32, ZBTB33, ZBTB38, ZC3H12C, ZC3H13, ZC3H15, ZDBF2, ZDHHC17, ZDHHC21, ZEB1, ZFC3H1, ZFP62, ZFYVE16, ZGRF1, ZMAT1, ZMYM4, ZNF10, ZNF107, ZNF112, ZNF121, ZNF146, ZNF148, ZNF215, ZNF23, ZNF273, ZNF292, ZNF33A, ZNF33B, ZNF443, ZNF449, ZNF484, ZNF518A, ZNF593OS, ZNF638, ZNF644, ZNF678, ZNF680, ZNF683, ZNF711, ZNF84, ZNF92
Column: 12951_2025_3512_MOESM3_ESM.xlsx-Sheet1-Supplementary_table_9_Different_expressed_gene_in_G3-AFP-CD3_compared_to_G3-CAR

Genes (822): ABCA12, ABCA5, ABCB1, ABCD2, ABRAXAS1, ACAP2, ACSL3, ACSL4, ACTR2, ACVR1C, ADAM10, ADAM9, ADD3, ADGRG6, AGTPBP1, AHCTF1, AKAP11, AKAP12, AKAP9, ALCAM, ALG10B, ALKBH8, AMY2B, ANKFN1, ANKHD1, ANKRD26, ANKRD28, ANKRD36, ANKRD50, ANLN, ANO5, APC, APOL2, APPL1, ARFGEF1, ARHGAP11A, ARHGAP12, ARHGAP18, ARHGAP29, ARHGAP5, ARID4A, ARID4B, ARL13B, ARL14, ARL5B, ARL6, ARRDC3, ASMTL, ASPH, ASPM, ATAD2, ATAD2B, ATAD5, ATM, ATP11B, ATP11C, ATP13A3, ATP2B1, ATP5F1E, ATP8A1, ATR, ATRX, B3GALT2, B3GNT5, B4GALT6, BACH1, BATF, BATF2, BBX, BCAT1, BCHE, BCLAF1, BCLAF3, BCO1, BDP1, BEND5, BIRC2, BIRC3, BLTP1, BLZF1, BNIP3L, BRCA1, BRCC3, BRIP1, BRWD1, BRWD3, BTAF1, C1GALT1, C2CD5, C2orf69, C4orf33, C4orf50, C5orf34, C9orf72, CA6, CA9, CAMK4, CAMSAP2, CAPS2, CARF, CARNMT1, CASP8AP2, CBS, CBX3, CCDC14, CCDC15, CCDC186, CCDC66, CCDC82, CCDC88A, CCL1, CCL3, CCL4, CCL4L2, CCNE2, CCNI2, CCNT2, CCR1, CCR4, CD200, CD2AP, CD40LG, CD99, CDC27, CDC5L, CDK17, CDKL2, CDKL5, CEBPZ, CENPE, CENPF, CENPK, CENPQ, CEP112, CEP120, CEP152, CEP170, CEP290, CEP295, CEP350, CEP57, CEP83, CFAP210, CFAP69, CHD1, CHD9, CHIC1, CHORDC1, CIITA, CIP2A, CKAP2, CKAP2L, CLDN12, CLEC2D, CLOCK, CLVS1, CMPK2, CMTR2, CP, CREB5, CREBRF, CRYBG3, CSF2, CSF3, CSNK1G3, CUL4B, CUL5, CWF19L2, CX3CL1, CXCL1, CXCL10, CXCL6, CXCL8, CYP3A5, DAW1, DBF4, DCUN1D1, DDX21, DDX3X, DDX46, DDX60, DDX60L, DEK, DEPDC1, DEPDC7, DGKH, DHRSX, DHX29, DIAPH2, DICER1, DIO2, DIS3, DLG1, DLGAP5, DMTF1, DMXL2, DNAJB14, DNAJB4, DNAJC10, DNAJC13, DNAJC28, DNM1L, DOK5, DSC2, DSC3, DSP, DST, DYNC2H1, DYNLT3, DZIP3, ECT2, EDEM3, EEA1, EGR2, EGR3, EIF2AK2, EIF3A, ELK4, EML5, EPGN, EPRS1, ERBIN, ERC2, ERCC6L2, ESCO1, ETAA1, EXOC5, FAM111B, FAM13A, FAM149A, FAM171B, FAM184A, FAM76B, FAM91A1, FANCM, FAR1, FAR2, FCHO2, FER, FES, FGD2, FGD4, FGF2, FIGNL1, FKTN, FMN1, FMNL2, FMO4, FMO5, FMR1, FNDC3A, FNIP1, FOXN2, FRYL, FSD1L, FXR1, FYB1, FZD3, G2E3, GADD45G, GAGE1, GAGE12F, GAGE12J, GCC2, GEN1, GJB2, GJB6, GJC2, GMFB, GNA13, GOLGA6L9, GOLGB1, GPAT2, GPBP1, GPR180, GXYLT1, GZMB, HAUS6, HECTD1, HECTD2, HELLS, HERC4, HERC5, HERC6, HIF1A, HLA-DQB1, HLA-G, HLTF, HMMR, HOOK1, HRH2, HSP90AA1, HSP90B1, HSPA13, HSPH1, HVCN1, HYCC1, IBTK, ICAM1, ICAM4, ID3, IFI16, IFI27, IFI44, IFI44L, IFI6, IFIH1, IFIT1, IFNG, IFT74, IGIP, IL11, IL13, IL18BP, IL1A, IL1B, IL21, IL22, IL2RA, IL2RB, IL3, IL32, IL34, IL6ST, IL7R, IL9R, INHBA, IPMK, IPO7, IQGAP1, IRAG2, IREB2, IRF1, IRF4, IRF8, ITGA1, ITGA2, ITGA6, ITGAV, ITGB1, ITPKC, ITPR2, ITPRID2, JAK3, JMJD1C, JMY, JRKL, KBTBD7, KCNK5, KDM4D, KIAA1586, KIF11, KIF14, KIF18A, KIF20B, KIF21A, KIF5B, KIR3DL2, KLF12, KLHL24, KLRB1, KLRC3, KNL1, KPNA5, KRAS, KRR1, KTN1, LACC1, LARP4, LCOR, LIFR, LIG4, LMAN1, LNPEP, LPAR5, LRPPRC, LRRC58, LRRCC1, LRRN3, LTA, LTB, LTN1, LUC7L3, LYSMD3, MAF, MAL, MAN1A2, MAN2A1, MANEA, MAP3K14, MAP4K3, MAP4K5, MAP9, MAPK6, MARCHF1, MARCHF7, MARCKSL1, MATR3, MBNL1, MBNL3, MED13, METTL21C, MGAT4A, MGAT4C, MIB1, MIER1, MIGA1, MINDY2, MIPOL1, MIS18BP1, MISP3, MKLN1, MME, MMP25, MMS22L, MOB1B, MORC3, MOSPD2, MPDZ, MSC, MTREX, MTX3, MX1, MX2, MYCBP2, MYEF2, MYH15, MYO1B, MYO5A, MYO9A, MYSM1, N4BP2, NAA15, NAMPT, NAP1L2, NBN, NCKAP1, NECTIN3, NEDD1, NEDD4, NEK7, NEMF, NETO1, NFKBIA, NFKBID, NIN, NIPAL1, NIPBL, NKTR, NLRP10, NLRP6, NOL8, NPAT, NR1D2, NR3C2, NR4A3, NR5A2, NRIP1, NRN1L, NT5E, NTRK1, NUAK2, NUCB2, NUF2, NUFIP2, OAS1, OAS2, ODF2L, OPA1, OSBPL8, OSM, OTUD6B, OXR1, PANK3, PARP14, PAXBP1, PCM1, PCMTD1, PDCD1, PDE3B, PDE4D, PDE5A, PDIK1L, PDS5A, PDS5B, PDZD8, PGAP1, PGM2L1, PGM3, PHF20L1, PHF3, PHIP, PI3, PIBF1, PIK3C2A, PIK3CA, PIK3R1, PIKFYVE, PIP5K1B, PJA2, PKN2, PLAG1, PLCB1, PLEKHH2, PLK4, PLOD2, PLSCR1, PNISR, PNN, PNPT1, POLK, POLQ, POLR3G, POT1, POU2AF1, PPAT, PPIG, PPIP5K2, PPM1K, PPP1CB, PPP1R12A, PPP1R16B, PPP4R2, PRG4, PRKD3, PRMT9, PRP4K, PRPF39, PRPF40A, PRPH, PSG2, PSIP1, PTAR1, PTGFR, PTGIS, PTPN4, PTPN6, PTPN7, PUS7L, QSER1, RAB11FIP2, RAB27B, RAB8B, RAD21, RAD54B, RADX, RAI14, RALGAPA1, RALGPS2, RANBP2, RANBP6, RAPGEF5, RASA1, RASA2, RASSF5, RASSF8, RB1CC1, RBAK, RBM11, RBM25, RBM41, RDX, RECQL, REG4, RESF1, RETREG1, REV3L, RGS5, RICTOR, RIF1, RIGI, RLF, RLIM, RND3, RNF6, RO60, ROCK1, ROCK2, RORA, RORC, RPAP3, RPS6KA2, RPS6KA3, RPS6KA6, RRM2B, RSAD2, RSF1, RYR1, SACS, SAMD9, SAMD9L, SCAF11, SCAMP1, SCOC, SCYL2, SEC62, SECISBP2L, SECTM1, SEL1L, SEMA3A, SEMA3C, SEMA3D, SEMA4A, SENP6, SENP7, SEPTIN7, SERF1B, SERINC1, SERPINA9, SERPINB2, SETX, SF3B1, SGO2, SIRPB1, SKIC3, SKIL, SLA, SLAMF8, SLC10A7, SLC16A6, SLC16A7, SLC24A5, SLC25A36, SLC25A6, SLC26A2, SLC38A1, SLC39A10, SLC4A7, SLC5A3, SLCO1A2, SLFN5, SLK, SMARCA1, SMARCA5, SMARCAD1, SMC2, SMC3, SMC4, SMC5, SMC6, SMCHD1, SMIM10L2A, SMIM11, SMURF2, SNAPC1, SNX13, SOCS1, SOCS4, SOCS5, SP9, SPEF2, SPICE1, SREK1, SRSF11, SSB, SSTR2, SSTR3, STAG1, STAG2, STARD4, STC1, STEAP2, STRN, STT3B, SUCO, SUZ12, SYT14, SYT9, TAF1D, TAOK1, TAP1, TASOR, TBC1D15, TBC1D23, TBC1D3, TBC1D32, TBC1D3K, TBC1D8B, TBCEL, TBX21, TENM1, TET1, TET2, TFPI, TFR2, TGFBR1, THAP5, THOC2, THUMPD1, TM9SF3, TMED5, TMED7, TMEM106B, TMEM123, TMEM170B, TMEM273, TMEM47, TMEM71, TMF1, TMOD2, TMTC3, TMX3, TNF, TNFAIP6, TNFRSF18, TNFRSF4, TNFRSF9, TNFSF14, TNPO1, TNS1, TOP2A, TOP2B, TOPBP1, TPP2, TPR, TRAF1, TRAPPC8, TRIM22, TRIM23, TRIM33, TRIP11, TRPM7, TSKS, TTC14, TTC3, TTK, TTN, TWF1, U2AF1, U2SURP, UACA, UBA6, UBD, UBLCP1, UFL1, UGGT2, USO1, USP1, USP15, USP25, USP34, USP45, USP47, USP9X, USP9Y, VEPH1, VGLL3, VIL1, VPS13A, VPS13C, VPS50, VWF, WARS1, WASHC4, WDHD1, WFDC5, WRN, XAF1, XCL1, XCL2, XPO1, YES1, YOD1, ZBED2, ZBTB16, ZBTB20, ZBTB32, ZBTB33, ZBTB38, ZBTB44, ZC3H12C, ZC3H13, ZC3H15, ZC3H6, ZDBF2, ZDHHC17, ZDHHC21, ZEB1, ZFC3H1, ZFP14, ZFP62, ZFPM1, ZFYVE16, ZMAT1, ZMYM4, ZNF107, ZNF112, ZNF146, ZNF148, ZNF181, ZNF182, ZNF215, ZNF25, ZNF292, ZNF300, ZNF326, ZNF33A, ZNF354A, ZNF354C, ZNF430, ZNF443, ZNF449, ZNF484, ZNF501, ZNF615, ZNF625, ZNF638, ZNF644, ZNF654, ZNF678, ZNF680, ZNF683, ZNF711, ZNF724, ZNF737, ZNF790, ZNF83, ZNF84, ZNF860, ZNF883, ZNF92, ZRANB2
Column: 12951_2025_3512_MOESM4_ESM.xlsx-Sheet1-Supplementary_table_10_Different_expressed_gene_in_G3-AFP-CD3_compared_to_G3-AFP

Genes (734): ABCA12, ABCA5, ABCB1, ABCD2, ABRAXAS1, ACAP2, ACSL4, ADAM10, ADAM9, ADAMTS17, ADD3, AGTPBP1, AHCTF1, AHI1, AKAP11, AKAP12, AKAP9, ALCAM, ALKBH8, AMY2B, ANKRD12, ANKRD28, ANKRD36, ANKRD36B, ANKRD44, ANKRD50, ANLN, AOAH, APC, APOL1, APOL2, AQP3, ARAP2, ARFGEF1, ARHGAP12, ARHGAP15, ARHGAP29, ARHGAP5, ARHGEF6, ARID4A, ARID4B, ARRDC5, ASPM, ATAD2, ATM, ATOSA, ATP11B, ATP13A3, ATP2B1, ATP5F1E, ATP8A1, ATR, ATRX, B3GALT2, B3GNT5, BATF2, BBC3, BBX, BCAR1, BCL11B, BCLAF1, BCO1, BDP1, BIN2, BIRC3, BIRC6, BLTP1, BLZF1, BOD1L1, BRCA1, BRCC3, BRD10, BRIP1, BRWD1, BRWD3, BTAF1, C2CD5, C4orf50, CAMK4, CARF, CASP8AP2, CBS, CCAR1, CCDC14, CCDC15, CCDC186, CCDC66, CCDC82, CCDC88A, CCL3, CCL4, CCL4L2, CCL8, CCNE2, CCNT2, CCP110, CCT6B, CD96, CD99, CDC42EP4, CEBPZ, CENPE, CENPF, CENPK, CEP112, CEP120, CEP162, CEP170, CEP290, CEP295, CEP350, CEP57, CEP83, CEP85L, CFAP44, CFAP69, CHD1, CHD9, CIP2A, CKAP2, CKAP2L, CLEC2D, CLOCK, CMPK2, CMTR2, CNTRL, CR1, CREB5, CRHBP, CRYBG3, CSF1, CSF2, CSPP1, CUL4B, CUL5, CWC22, CWF19L2, CX3CL1, CXCL10, CYSLTR1, DCAF4L1, DDX3Y, DDX46, DDX60, DDX60L, DEK, DENND1B, DEPDC7, DGKH, DHRSX, DHX29, DICER1, DIO2, DIS3, DLG1, DMTF1, DNAJB14, DNAJC10, DNAJC13, DNAJC2, DNM1L, DNTTIP2, DOCK11, DOK5, DST, DYNC2H1, DZIP3, ECT2, EDEM3, EDN2, EEA1, EGR2, EGR3, EIF2AK2, EIF3A, EIF5B, ELK4, EMB, EPHA1, EPRS1, ERBIN, ERCC6L2, ESCO1, ETAA1, EVI2B, EXOC3L1, EXOC5, FAM111B, FAM13A, FAM171B, FAM194C, FAM76B, FANCM, FAR1, FCRL6, FER, FGF2, FIGNL1, FMN1, FMO4, FNIP1, FOXN2, FRYL, FSD1L, FYB1, FZD3, G2E3, GAGE12F, GARIN5A, GBP5, GCC2, GEN1, GIMAP2, GIMAP4, GIMAP7, GIMAP8, GIN1, GJB2, GJC2, GJD3, GLCCI1, GMFB, GOLGA4, GOLGA8A, GOLGA8B, GOLGB1, GPCPD1, GPR155, GPR174, GPR18, GPR65, GTPBP6, GXYLT1, GZMB, HACD4, HAUS6, HECA, HECTD1, HECTD2, HELLS, HERC4, HERC5, HERC6, HIF1A, HLA-G, HLTF, HMMR, HOOK1, HRH2, HS3ST3B1, HSH2D, HSP90AA1, HSP90B1, HSPH1, HYCC1, IBTK, ICAM1, ICAM4, ICE1, ID3, IDO1, IFI16, IFI30, IFI44, IFI44L, IFIT1, IGIP, IKZF1, IL10, IL13, IL18BP, IL2RA, IL3, IL6ST, IL7R, INTS8, IPCEF1, IPO7, IQGAP2, IRAG2, IREB2, IRF1, IRF8, ITGA1, ITGA2, ITGA4, ITGAV, ITGAX, ITPKC, ITPR2, ITPRID2, JAKMIP2, JMJD1C, JRKL, KANK3, KIF11, KIF14, KIF15, KIF18A, KIF20B, KIF21A, KIF5B, KLF12, KLHL3, KLRC3, KLRC4, KNL1, KNTC1, KRR1, KRT72, KTN1, LBHD2, LEF1, LIG4, LNPEP, LOC107985876, LRBA, LRRC58, LRRCC1, LRRN3, LTA, LTN1, LUC7L3, LY75, MAN1A2, MANEA, MAP2K6, MAP3K1, MAP3K14, MAP4K5, MAP9, MAPK6, MARCHF7, MATR3, MBNL1, MBNL3, MED13, MGAT4A, MIB1, MICU3, MINDY2, MIS18BP1, MKLN1, MME, MMS22L, MOB1B, MORC3, MPHOSPH8, MPHOSPH9, MPP7, MTAP, MTX3, MX1, MX2, MYCBP2, MYEF2, MYH11, MYO5A, MYSM1, N4BP2, N4BP2L2, NAA15, NAIP, NAP1L2, NEDD4, NELL2, NEMF, NFKBIA, NFKBID, NFKBIE, NIN, NIPBL, NKTR, NOCT, NOL4L, NOL8, NPAT, NR1D2, NRIP1, NSD3, NSG1, NTRK1, NUAK2, NUCB2, NUF2, NXPH2, ODF2L, OPA1, OR2I1, OSBPL8, OSM, PAG1, PANK3, PARP15, PARP8, PAXBP1, PCM1, PCMTD1, PCNX4, PCSK5, PDCD1, PDCD4, PDE3B, PDE4D, PDE8B, PDIK1L, PDS5A, PDS5B, PDZD8, PGAP1, PGBD5, PGM2L1, PHF20L1, PHF3, PHIP, PHYHIP, PIBF1, PIK3C2A, PIK3CA, PIK3R1, PIM1, PIM3, PJA2, PKN2, PLAG1, PLCB1, PLCL2, PLGLB1, PLK4, PLVAP, PLXNA4, PML, PNISR, PNN, PNPT1, POLQ, POU2AF1, PPIG, PPIP5K2, PPM1K, PPP1R12A, PPWD1, PRKACB, PRKCB, PRMT9, PRP4K, PRPF38B, PRPF39, PRPF40A, PRUNE2, PSIP1, PTAR1, PTGIS, PTPN22, PTPN4, PTPRC, PUS7L, QSER1, RAB11FIP2, RAB27B, RAD21, RAD50, RAD54B, RALGAPA1, RANBP2, RANBP6, RAPGEF6, RASA1, RASA2, RASGRP1, RASSF8, RB1CC1, RBAK, RBL2, RBM25, RBM41, RECQL, RESF1, RETREG1, REV3L, RFC1, RIC3, RICTOR, RIF1, RIPOR2, RLF, RND1, RNF19B, RNF6, RO60, ROCK1, ROCK2, RORA, RPS6KA3, RPS6KA6, RSAD2, RSF1, S100B, SACS, SAMD9, SAMD9L, SATB1, SCAF11, SCML4, SCUBE1, SCYL2, SEC62, SECTM1, SELL, SEMA3C, SENP6, SEPTIN7, SESN3, SETDB2, SETX, SF3B1, SGO2, SIRPB1, SKIC3, SLAMF6, SLC14A1, SLC16A6, SLC16A7, SLC24A5, SLC25A36, SLC25A6, SLC26A2, SLC38A1, SLC40A1, SLC4A7, SLC5A3, SLFN12L, SLFN5, SLK, SLTM, SMARCA1, SMARCA5, SMARCAD1, SMC2, SMC3, SMC4, SMC5, SMC6, SMCHD1, SMIM11, SNX13, SOCS1, SOCS3, SORL1, SPDL1, SPEF2, SREK1, SRSF11, SSB, SSTR2, SSTR3, STAG2, STAP1, STARD4, STC1, STRN, SUCO, SULT1B1, SUZ12, SYCP2, SYNE2, SYT9, TAF1D, TAOK1, TAP1, TAS2R14, TASOR, TASOR2, TBC1D23, TBC1D32, TBC1D3D, TBC1D3K, TBC1D8B, TBCEL, TC2N, TCF7, TENM1, TESPA1, TET1, TET2, THEMIS, THOC2, THUMPD1, TMEM123, TMEM154, TMEM71, TMF1, TMOD2, TMT1A, TMTC3, TMX3, TNF, TNFAIP2, TNFRSF4, TNPO1, TOP2A, TOP2B, TOPBP1, TPP2, TPR, TRAF1, TRAF3IP3, TRAPPC8, TRIM22, TRIM33, TRIP11, TRPM7, TTC14, TTC3, TTK, TWF1, U2SURP, UACA, UBA6, UBD, UBLCP1, UBR5, UFL1, UPF2, USH1C, USO1, USP1, USP15, USP16, USP25, USP34, USP45, USP47, USP53, USP9X, USP9Y, UTRN, UTY, VNN2, VPS13A, VPS13C, VSIG1, VWDE, WARS1, WASHC4, WDHD1, WDR25, WDR86, XAF1, XCL1, XCL2, XIRP1, XKR5, XPO4, XRCC2, ZBED2, ZBTB1, ZBTB11, ZBTB16, ZBTB20, ZBTB32, ZBTB33, ZBTB38, ZBTB44, ZC3H12B, ZC3H13, ZC3H15, ZC3H6, ZDBF2, ZDHHC17, ZDHHC21, ZEB1, ZFC3H1, ZFP14, ZFP30, ZFP36, ZFP62, ZFY, ZFYVE16, ZMAT1, ZMYM2, ZMYM5, ZNF10, ZNF100, ZNF107, ZNF112, ZNF14, ZNF141, ZNF146, ZNF148, ZNF160, ZNF181, ZNF182, ZNF23, ZNF260, ZNF273, ZNF287, ZNF292, ZNF300, ZNF302, ZNF326, ZNF33A, ZNF33B, ZNF354A, ZNF354C, ZNF43, ZNF430, ZNF441, ZNF449, ZNF468, ZNF483, ZNF484, ZNF486, ZNF518A, ZNF518B, ZNF577, ZNF594, ZNF596, ZNF605, ZNF638, ZNF644, ZNF654, ZNF678, ZNF680, ZNF681, ZNF711, ZNF737, ZNF780B, ZNF790, ZNF83, ZNF84, ZNF92, ZRANB2, ZZZ3
Column: 12951_2025_3512_MOESM5_ESM.xlsx-Sheet1-Supplementary_table_11_Different_expressed_gene_in_G3-AFP-CD3_compared_to_G3-CD3

Paper: PMC12186358
